Source: Rummagene, which extracts columns of genes from supplementary tables. Genes are given as human symbols even where the study used another organism, and not in the table's order.

Genes (110): C1QB, BATF2, HLA-DPA1, IDO1, MS4A4A, MMP14, SIGLEC1, SUCNR1, CARD14, TCN2, CXCL9, KCNJ2, LAMA3, PSTPIP2, NXPH4, NPL, SMARCD3, AXL, P2RY6, KREMEN1, APOC1, SEMA6B, LHFPL2, APOBEC3A, MN1, CCDC182, TBC1D26, COL23A1, LAP3, CHST15, DOCK1, HLA-DRB1, FCGR3B, GBP5, HLA-DQA2, SCG5, RNASE1, STAT1, PGR, TMEM26, CD274, COL2A1, KCNMB1, MUC1, HLA-DPB1, SECTM1, DAPK1, SNX10, CYP19A1, HLA-DRB5, C2, NRP2, GPNMB, VAMP5, FCGR1A, FUCA1, SERPING1, TMEM144, CPVL, RUFY4, CPNE7, CIBAR1, ELAVL4, S100A8, GBP1, GFRA2, ANKRD22, PTPRF, PDCD1LG2, IL31RA, LILRB4, FCN1, CXCL10, S100A9, ADAMDEC1, FN1, IGFBP2, SLCO2B1, ACOD1, MERTK, GLUL, GPBAR1, CLDN23, RSAD2, ADAM28, FPR3, PMP22, HLA-DRA, C1QA, NOVA1, DNAJC5B, CALHM6, TGFBI, APOL4, S100A12, SCO2, FGL2, CD300LF, ETV7, PDPN, SLC7A7, HLA-DQA1, GASK1B, TRPM2, IFIT3, TLN2, TLR8, HTRA1, A4GALT, CXCL11
Column: 41598_2025_86791_MOESM2_ESM.xlsx-PRF_UP-VolcaNoseR_-_Exploring_volcano_plots

Genes (8): IL24, GNG8, KCNH3, NETO1, FCRL5, E2F1, TNFRSF4, NCR3
Column: 41598_2025_86791_MOESM2_ESM.xlsx-PRF_DOWN-VolcaNoseR_-_Exploring_volcano_plots

Genes (66): PROC, HTRA1, PHOSPHO1, DIXDC1, IL1R2, TNS1, OLIG2, SLC11A1, GLIS3, TRH, MCEMP1, SMAD6, NDP, AP1M2, CENPF, COXFA4L3, MS4A4A, POU3F1, TACSTD2, FPR3, GPNMB, MN1, TMEM52B, NMB, PMEPA1, SMARCD3, AXL, CPNE7, MT1G, MERTK, SERPINE1, CACNA1G, ADGRG3, CCDC182, PSCA, PALD1, NXPH4, CLDN14, RASAL2, MMP2, DNAJC6, APOC1, PLXDC2, ABCA1, S1PR3, NCEH1, LTBP2, RNASE1, HBEGF, APOE, MRC2, FN1, RETN, C3, COL8A2, TPST1, PADI2, OLR1, TIPE3, FFAR4, TNS3, A4GALT, LAMA3, PDPN, MMP14, COL23A1
Column: 41598_2025_86791_MOESM2_ESM.xlsx-EMD_UP-VolcaNoseR_-_Exploring_volcano_plots

Genes (29): LIM2, LRG1, FEZ1, MMP25, FCER1A, BATF3, SERPINB2, FCRL1, CLC, FCER2, GDF15, STAC, TTC16, CLEC10A, NCR3, ADAMTS14, NIBAN3, HPD, NMUR1, STEAP4, FCRL3, GCSAML, FABP4, MMP10, FADS2, IL33R, CX3CR1, TNFRSF9, PLIN5
Column: 41598_2025_86791_MOESM2_ESM.xlsx-EMD_DOWN-VolcaNoseR_-_Exploring_volcano_plots

Genes (66): HLA-DRA, CD74, RSAD2, C1QB, CYP19A1, C1QA, NOVA1, SIGLEC1, LILRB4, CD300LF, SECTM1, TLN2, CCL2, S100A12, CCL13, VAMP5, CALHM6, NRP2, DOCK1, FCN1, HLA-DQA2, STAT1, PDCD1LG2, GASK1B, BATF2, FGL2, ADAMDEC1, ANKRD22, MUC1, GBP1, SLCO2B1, IFIT3, S100A8, ACOD1, VCL, PSTPIP2, CPVL, FCGR3B, CXCL9, KCNJ2, CXCL10, HLA-DQA1, CXCL11, ETV7, SUCNR1, FCGR1A, TMEM144, IDO1, HLA-DPA1, DAPK1, SEMA3F, TLR8, COL2A1, S100A9, SERPING1, ELAVL4, GLUL, CD274, HLA-DRB1, HLA-DPB1, C2, SEMA6B, APOBEC3A, LAP3, PGR, GBP5
Column: 41598_2025_86791_MOESM3_ESM.xlsx-PRF_UP_Clusters-Unnamed_4

Genes (28): TMEM52B, PSCA, ADGRG3, S1PR3, APOE, C3, IL1R2, TRH, SLC11A1, OLR1, ABCA1, NCEH1, POU3F1, OLIG2, NMB, PLXDC2, HBEGF, MCEMP1, COL8A2, TACSTD2, LTBP2, SERPINE1, AP1M2, MMP2, DNAJC6, RETN, PROC, TNS3
Column: 41598_2025_86791_MOESM3_ESM.xlsx-EMD_UP_Cluster-Unnamed_4

Genes (10): NIBAN3, CX3CR1, FCRL1, BATF3, FCER1A, IL33R, CLEC10A, TNFRSF9, FCER2, FCRL3
Column: 41598_2025_86791_MOESM3_ESM.xlsx-EMD_DOWN_Cluster-Unnamed_4

Genes (11): MERTK, AXL, PDPN, APOC1, MS4A4A, HTRA1, GPNMB, FPR3, LAMA3, MMP14, FN1
Column: 41598_2025_86791_MOESM3_ESM.xlsx-PRF_and_EMD_UP_DOWN_Cluster-Unnamed_4

Paper: PMC11779933
